Paper: PMC5058343
Source: Rummagene, which extracts columns of genes from supplementary tables. Genes are given as human symbols even where the study used another organism, and not in the table's order.

Column: v1.xml-Table_2-Unnamed_0
Genes (5): IL10 IL2 IL4 IL5 IL6
